Source: Rummagene, which extracts columns of genes from supplementary tables. Genes are given as human symbols even where the study used another organism, and not in the table's order.

Genes (140): ITSN1, C20orf96, CLNK, PRIM1, DUT, ZNF518B, WWOX, THSD4, R3HDM2, ATP5PO, GPC5, GLI1, DDIT3, CTXN2, MYO1A, FGF12, ULK4, NEMP1, ICA1L, CADM1, MAD2L1, HSD17B6, PARD3, MYEF2, FXN, C5orf63, F2R, TGM4, ZKSCAN7, RIMS2, MARCHF2, RDH16, RIPK2, CDH7, SLC5A3, TRIML1, KCNE2, ZNF804A, SLC24A5, SOCS1, LNX1, MLLT1, LMAN2L, RNF20, PSMG1, ANP32E, FAM76B, RBM43, TARS2, PFKP, GNB5, MCL1, CDC73, COL4A2, NTM, BANK1, ARHGAP18, FDCSP, NUS1, ACKR5, GTSF1L, RCAN1, PITRM1, SDR9C7, PHACTR1, INHBE, KCNE1, CAND1, SINHCAF, CDK17, XPR1, ECM1, SHMT2, TAC3, NEGR1, SLC12A1, SMIM11, DGKD, INHBC, TMEM45B, SAMD12, HTR1B, RPRD2, SMYD4, PRPF3, SERPINF1, HNF4G, ARHGAP9, FRMD4B, CIART, MMP16, MEGF10, LRP1, STAC3, SYT10, C1orf54, MINAR1, IBSP, F2RL1, RGMA, MFHAS1, CTNNA3, MAT2B, NOX3, KCNJ2, CMIP, MBD6, PTGER4, NXPH4, SVIL, DCTN2, CEP152, MRPS21, STAT6, ZFAT, TNFRSF21, ALK, ENSA, MRPS6, FASN, CELSR1, JAG1, NBEAL1, LRRIQ3, FGGY, PRKN, KHDRBS2, SHC4, KLHL25, TCAIM, FBN1, ETV1, ADAMTSL4, SIPA1L2, BMPER, NAB2, COXFA4L2, C21orf140, ZBTB39, POM121L12
Column: Table_1.XLSX-TableS1-Supplementary_table_S1_Gene_associated_with_SCAD_collected_from_published_GWAS
Caption: Based on published GWAS papers, we collected up to 162 SCAD-associated genes (**Supplementary Table 1**)  Click here for additional data file

Paper: PMC9001941
